Paper: PMC5658132
Gene lists read by software from the paper's tables and supplementary files (Rummagene). Names were converted to human gene symbols, whatever the organism studied; row order is not kept.

Column: pone.0187127.s003.docx-0-Line
Caption: The results are summarized in Fig 4, and Supplementary **S2 Table**  The number of total and JIII nematodes and the JIII emerging proportion of eight inbred lines after 10, 20, and 30 days of incubation.Values are average ± SE of ten replicates.(DOCX)  Click here for additional data file
Genes (6): CD82 CRYBG1 DENND2B MMP11 SDCBP ST7
